Gene lists read by software from the paper's tables and supplementary files (Rummagene). Names were converted to human gene symbols, whatever the organism studied; row order is not kept.

Genes (7): ATP5PF, F2, F3, F5, F7, F8, F9
Column: 40199_2017_Article_172.nxml--Formulations
Caption: Initially, 13 formulations (Table **2**)  Composition of Tizanidine HCl films according to CCRDMgF1F2F3F4F5F6F7F8F9

Paper: PMC5359919
